Paper: PMC10635160
Gene lists read by software from the paper's tables and supplementary files (Rummagene). Names were converted to human gene symbols, whatever the organism studied; row order is not kept.

Column: media-2.xlsx-Table_S2-Unnamed_2
Caption: gene sets at 1 dpi after PL relative to naive DRG (Fig. 4a, b, **Table S1**)
Genes (430): ABCA1, ABHD17C, ABHD2, ABRA, ACSL4, ADAM19, ADAM9, ADAMTS1, ADARB1, ADD2, AFF1, AFF4, AGAP2, AGFG1, AKAP12, AKAP13, ALDH1A3, ANGPTL7, ANKRD28, ANKRD29, ANO6, APBB2, ARAP1, AREG, ARHGAP24, ARHGAP42, ARID2, ARID5B, ARL4C, ARRB1, ASCC2, ASIC1, ATF3, ATP13A3, ATPAF1, B4GALT5, BACH1, BASP1, BCAR1, BCL2, BCL3, BCL6, BCL7A, BCL9, BCOR, BEND5, BTG1, BTG2, BZW2, C1QL4, CACNG5, CAMK1, CAMSAP2, CCDC74A, CCDC85C, CD109, CD44, CD55, CD63, CD83, CDH12, CDH4, CDKL4, CDKN1A, CDYL2, CEBPB, CEBPD, CELF3, CHD6, CHKA, CHL1, CHN2, CHST11, CITED2, CLIC4, CPD, CREG1, CRYBG1, CSF1, CSNK1G3, CSRNP1, CTHRC1, CTNNA1, CXCL10, CXCL14, CXXC1, CYB561D1, CYBRD1, CYP1B1, CYP24A1, CYP2U1, DCLK3, DDX3X, DNAJB1, DNAJB6, DNAJB9, DNPEP, DOCK10, DOK5, DSCAM, DUSP1, DUSP5, EBF2, EEIG2, EFNA1, EFNB1, EFNB2, EFR3B, EHBP1, EHD4, EIF5, ELF1, ELL2, EML6, ENC1, EPS8, ERC2, ESYT1, ESYT2, ETS2, EVI5L, F2R, FASN, FBLN2, FBP1, FBXO21, FEM1B, FGF3, FOSL2, FOXA1, FRMD8, FXYD3, GFRA3, GNA13, GNAI3, GPNMB, GPR37L1, GPR45, GPR61, GPRC5A, GPRC5B, GRB14, GRIA2, GRM4, GSTM4, H3-3B, HCRTR2, HDAC5, HDHD3, HEBP1, HECA, HIF1A, HIPK1, HIPK3, HLCS, HNRNPL, HOXB6, HOXC6, HSPB1, ID1, IER3, IGFBP3, IL13RA1, IL1R1, IL31RA, IL6, IL6ST, INHBA, INHBB, IPPK, IRAK3, IRS2, ITGA3, ITGA7, ITGAV, ITGB1, ITM2C, JARID2, JDP2, JPH2, JUN, JUNB, JUP, KANK4, KCNB1, KCNB2, KCNK2, KCNMB1, KLF10, KLF13, KLF6, KLF9, KLHL36, KRT19, KRT6A, KSR1, LAMTOR4, LCP2, LCTL, LGALS3, LGI4, LHFPL2, LIN7A, LIN7B, LINGO4, LMNA, LMO7, LRIG1, LRRC10B, LRRC4, LRRC4C, LURAP1L, LY86, LYPD6B, LYPLAL1, MADD, MAFF, MAP3K2, MAP3K20, MAP4K5, MAPKAPK2, MARCKS, MATN2, MCEE, MCHR1, MCL1, MCM2, MGLL, MINDY1, MPZL3, MREG, MRPL22, MSN, MTAP, MYADM, MYC, MYH9, MYO9B, MYPOP, NABP1, NFE2L2, NFIL3, NFKBIZ, NIBAN2, NOG, NPEPL1, NR3C1, NRAS, NRIP1, NT5E, NUFIP2, ODC1, OGFRL1, ONECUT1, OSBPL8, OSCP1, OSMR, OSR2, PAK2, PALLD, PARD6B, PDE8B, PDGFC, PDGFRB, PDXK, PFKFB3, PGS1, PHACTR1, PHLDA1, PI4KB, PIP5KL1, PITPNC1, PITPNM2, PLAUR, PLEK2, PLEKHH1, PLOD3, PLSCR3, PLXND1, PMAIP1, PODNL1, POLR1G, PPP1R15A, PPP1R15B, PRDM15, PREX1, PRICKLE2, PROS1, PRR15L, PRRT3, PTBP3, PTGDR, PTGFR, PTK2, PTPN1, PTPN12, PTPN9, PTPRE, RAB10, RAB15, RAB4A, RAP1B, RAPGEF1, RASA2, RASGRF2, RASSF3, RBM43, RBM5, RBPJ, RDH10, RFLNA, RHBDF1, RHOC, RHPN2, RIN2, RIPOR3, RMND1, RMND5B, RND1, RNF182, RNF19B, ROBO1, RRS1, S100A11, SALL2, SAMHD1, SCHIP1, SCIN, SCYL3, SEMA3F, SEMA4C, SEMA6C, SERPINB8, SERPINE1, SETD7, SFXN3, SH3D19, SHOX2, SLC11A2, SLC16A14, SLC1A2, SLC25A24, SLC2A1, SLC2A3, SLC30A1, SLC38A1, SLC38A2, SLC39A1, SLC44A1, SLC66A3, SLC7A5, SLIT2, SLK, SNRNP25, SNTG1, SOCS2, SOCS3, SOS2, SOX9, SPRY2, SPTLC2, SQLE, SRGAP1, SRSF3, SSTR1, ST8SIA4, STARD13, STAT3, STEAP4, STYX, SV2B, SYT12, SYT6, TBC1D8, TCEA3, TEAD1, TENM2, TES, TET1, TFPI, TGFB1I1, THEM5, THSD7A, TIMELESS, TIMP1, TIPARP, TIPE3, TLCD3A, TLE3, TLNRD1, TM4SF1, TMBIM1, TMED5, TMEM65, TNFRSF12A, TNFRSF21, TPCN1, TPM4, TRAFD1, TRIB1, TRIM25, TRIM41, TSEN54, TSPAN13, TSPOAP1, TUBB2B, TXNRD1, UGCG, UNC45A, VGLL3, VGLL4, VIM, VSTM2A, WARS1, WDR26, WDR55, WDR72, WDSUB1, WHRN, WIPF1, WNT9A, XBP1, YPEL2, YWHAZ, ZBTB38, ZBTB46, ZDHHC22, ZHX2, ZMYND8, ZNRF1

Column: media-2.xlsx-Table_S2-Unnamed_4
Caption: gene sets at 1 dpi after PL relative to naive DRG (Fig. 4a, b, **Table S1**)
Genes (427): ABCA1, ABHD17C, ABHD2, ABRA, ACSL4, ADAM19, ADAM9, ADAMTS1, ADARB1, ADD2, AFF1, AFF4, AGAP2, AGFG1, AKAP12, AKAP13, ALDH1A3, ANGPTL7, ANKRD28, ANKRD29, ANO6, APBB2, ARAP1, AREG, ARHGAP24, ARHGAP42, ARID2, ARID5B, ARL4C, ARRB1, ASCC2, ASIC1, ATF3, ATP13A3, ATPAF1, B4GALT5, BACH1, BASP1, BCAR1, BCL2, BCL3, BCL6, BCL7A, BCL9, BCOR, BEND5, BTG1, BTG2, BZW2, C1QL4, CACNG5, CAMK1, CAMSAP2, CCDC74A, CCDC85C, CD109, CD44, CD55, CD63, CD83, CDH12, CDH4, CDKL4, CDKN1A, CDYL2, CEBPB, CEBPD, CELF3, CHD6, CHKA, CHL1, CHN2, CHST11, CITED2, CLIC4, CPD, CREG1, CRYBG1, CSF1, CSNK1G3, CSRNP1, CTHRC1, CTNNA1, CXCL10, CXCL14, CXXC1, CYB561D1, CYBRD1, CYP1B1, CYP24A1, CYP2U1, DCLK3, DDX3X, DNAJB1, DNAJB6, DNAJB9, DNPEP, DOCK10, DOK5, DSCAM, DUSP1, DUSP5, EBF2, EEIG2, EFNA1, EFNB1, EFNB2, EFR3B, EHBP1, EHD4, EIF5, ELF1, ELL2, EML6, ENC1, EPS8, ERC2, ESYT1, ESYT2, ETS2, EVI5L, F2R, FASN, FBLN2, FBP1, FBXO21, FEM1B, FGF3, FOSL2, FOXA1, FRMD8, FXYD3, GFRA3, GNA13, GNAI3, GPNMB, GPR37L1, GPR45, GPR61, GPRC5A, GPRC5B, GRB14, GRIA2, GRM4, GSTM4, HCRTR2, HDAC5, HDHD3, HEBP1, HECA, HIF1A, HIPK1, HIPK3, HLCS, HNRNPL, HOXB6, HOXC6, HSPB1, IER3, IGFBP3, IL13RA1, IL1R1, IL31RA, IL6, IL6ST, INHBA, INHBB, IPPK, IRAK3, IRS2, ITGA3, ITGA7, ITGAV, ITGB1, ITM2C, JARID2, JDP2, JPH2, JUN, JUNB, JUP, KANK4, KCNB1, KCNB2, KCNK2, KCNMB1, KLF10, KLF13, KLF6, KLF9, KLHL36, KRT19, KRT6A, KSR1, LAMTOR4, LCP2, LCTL, LGALS3, LGI4, LHFPL2, LIN7A, LIN7B, LINGO4, LMNA, LMO7, LRIG1, LRRC10B, LRRC4, LRRC4C, LURAP1L, LY86, LYPD6B, LYPLAL1, MADD, MAFF, MAP3K2, MAP3K20, MAP4K5, MAPKAPK2, MARCKS, MATN2, MCEE, MCHR1, MCL1, MCM2, MGLL, MINDY1, MPZL3, MREG, MRPL22, MSN, MTAP, MYADM, MYC, MYH9, MYO9B, MYPOP, NABP1, NFE2L2, NFIL3, NFKBIZ, NIBAN2, NOG, NPEPL1, NR3C1, NRAS, NRIP1, NT5E, NUFIP2, ODC1, OGFRL1, ONECUT1, OSBPL8, OSCP1, OSMR, OSR2, PAK2, PALLD, PARD6B, PDE8B, PDGFC, PDGFRB, PDXK, PFKFB3, PGS1, PHACTR1, PHLDA1, PI4KB, PIP5KL1, PITPNC1, PITPNM2, PLAUR, PLEK2, PLEKHH1, PLOD3, PLSCR3, PLXND1, PMAIP1, PODNL1, POLR1G, PPP1R15A, PPP1R15B, PRDM15, PREX1, PRICKLE2, PROS1, PRR15L, PRRT3, PTBP3, PTGDR, PTGFR, PTK2, PTPN1, PTPN12, PTPN9, PTPRE, RAB10, RAB15, RAB4A, RAP1B, RAPGEF1, RASA2, RASGRF2, RASSF3, RBM43, RBM5, RBPJ, RDH10, RHBDF1, RHOC, RHPN2, RIN2, RIPOR3, RMND1, RMND5B, RND1, RNF182, RNF19B, ROBO1, RRS1, S100A11, SALL2, SAMHD1, SCHIP1, SCIN, SCYL3, SEMA3F, SEMA4C, SEMA6C, SERPINB8, SERPINE1, SETD7, SFXN3, SH3D19, SHOX2, SLC11A2, SLC16A14, SLC1A2, SLC25A24, SLC2A1, SLC2A3, SLC30A1, SLC38A1, SLC38A2, SLC39A1, SLC44A1, SLC66A3, SLC7A5, SLIT2, SLK, SNRNP25, SNTG1, SOCS2, SOCS3, SOS2, SOX9, SPRY2, SPTLC2, SQLE, SRGAP1, SRSF3, SSTR1, ST8SIA4, STARD13, STAT3, STEAP4, STYX, SV2B, SYT12, SYT6, TBC1D8, TCEA3, TEAD1, TENM2, TES, TET1, TFPI, TGFB1I1, THEM5, THSD7A, TIMELESS, TIMP1, TIPARP, TIPE3, TLCD3A, TLE3, TLNRD1, TM4SF1, TMBIM1, TMED5, TMEM65, TNFRSF12A, TNFRSF21, TPCN1, TPM4, TRAFD1, TRIB1, TRIM25, TRIM41, TSEN54, TSPAN13, TSPOAP1, TUBB2B, TXNRD1, UGCG, UNC45A, VGLL3, VGLL4, VIM, VSTM2A, WARS1, WDR26, WDR55, WDR72, WDSUB1, WHRN, WIPF1, WNT9A, XBP1, YPEL2, YWHAZ, ZBTB38, ZBTB46, ZDHHC22, ZHX2, ZMYND8, ZNRF1

Column: media-2.xlsx-Table_S3-Unnamed_2
Caption: gene sets at 1 dpi after PL relative to naive DRG (Fig. 4a, b, **Table S1**)
Genes (385): ABCA1, ABCE1, ABL2, ACSL4, ADAM9, ADAMTS1, ADGRB1, ADRA2C, AFF4, AGAP2, AGFG1, AHCY, AHR, AKAP12, ALKBH5, AMPD3, AMZ1, ANGPT1, ANGPTL6, ANO6, ARHGAP18, ARID2, ARID5B, ARL15, ASCC3, ATF3, ATF4, ATP13A3, ATP2B4, BACE2, BACH1, BAD, BANP, BASP1, BCAR3, BCL2, BCL3, BCL6, BCL7A, BCO1, BHLHE41, BLCAP, BMP1, BMPR1A, BRAT1, BTBD2, BTG1, BTG2, BZW2, CACNA1B, CACNB1, CCDC80, CCDC85B, CCDC85C, CD109, CD44, CD63, CDC42BPB, CDC42EP4, CDH11, CDH15, CDKN1A, CEBPB, CEBPD, CHKA, CHRM1, CHRNA4, CITED2, CKAP4, CLDN14, CLIC4, CLN5, COBL, COL16A1, COQ10B, CORO1C, CPD, CREB1, CSNK1D, CSRNP1, CTHRC1, CTNNA1, CTSL, CTTN, CXCL10, CXXC1, CXXC5, CYP1B1, CYP7B1, DAB2IP, DAPK2, DDX21, DDX3X, DENND1A, DLX3, DNAJB1, DNAJB6, DNPEP, DUSP1, DUSP5, DVL1, EFNA1, EFNA3, EIF1, EIF5, ELL2, EMP3, EPB41L4B, EPS8, ERI1, ESYT1, ETF1, ETS2, EXT2, EZR, FAM107B, FAM13A, FAM163B, FASN, FBRSL1, FBXO40, FBXO42, FEM1C, FGF5, FKBP5, FOSL1, FOSL2, FOXA1, FOXK1, FRMD8, FYN, GADD45A, GALNT5, GALNT9, GLMP, GNPNAT1, GOLGA7B, GPR137, GPR176, GPR37L1, GRB10, GRK2, GTF2IRD1, HACL2, HAGHL, HDAC11, HERC4, HEXIM1, HEXIM2, HHIPL1, HOXB6, HOXB7, HOXB8, HOXC6, HOXC8, HR, HSPA1A, HSPA5, HSPB1, IBA57, ID1, IER3, IFI35, IGF2BP2, IGFBP3, IGSF9B, IL13RA1, IL1R1, IL6, IL6ST, INHBA, INSYN2B, IPO7, ITGA3, ITGAV, ITGB1, ITM2C, JAK2, JPH3, JUN, JUNB, JUND, KAZALD1, KCNK2, KIFC2, KIN, KLF10, KLF6, KLHL24, KLHL5, KPNA2, KRT19, KTN1, LDLR, LGALS3, LIMD1, LITAF, LMNA, LMO7, LRCH3, LRRC15, MAFF, MAFK, MAPK12, MAPK6, MARCKS, MAT2A, MCL1, MDM2, METTL26, MEX3A, MGAT5, MIDEAS, MIDN, MMP25, MNT, MRGBP, MSN, MTFP1, MTHFD2, MVP, MYC, MYH9, MYO1A, NABP1, NAGS, NAV1, NCOA5, NDST1, NECTIN4, NFE2L2, NFIC, NFIL3, NFKBIZ, NHERF2, NIBAN2, NR1D1, NR3C1, NR6A1, NRIP1, NT5E, NUDT22, OSMR, OTUD7B, OXSR1, P4HA2, PABPC1, PALLD, PAPPA, PAQR4, PARD6B, PCDH18, PDE4A, PDGFC, PDIA6, PDXP, PFKFB3, PFKFB4, PGF, PHLDA1, PIM3, PIP5KL1, PLAUR, PLCB3, PLEKHF2, PMAIP1, POLR1G, POU2F1, PPP1R13L, PPP1R3C, PREX1, PROSER2, PSD, PTK2, PTP4A1, PTPRN, PVR, PWWP2B, PXDC1, RAB23, RAB31, RAC1, RAN, RAP1B, RAPGEF1, RARS1, RASEF, RASSF1, RASSF3, RBPJ, RDH11, RIN1, RIPOR3, RIT1, RNF208, RRP12, RTN4, RTN4RL1, RUVBL1, SCRT1, SEC24D, SERPINE1, SETD7, SFXN3, SH3BP4, SHANK2, SIAH2, SKIL, SLC16A12, SLC20A1, SLC25A24, SLC29A1, SLC29A2, SLC2A1, SLC2A3, SLC33A2, SLC38A1, SLC38A2, SLC39A1, SLC39A13, SLC43A3, SLC44A1, SLC6A19, SLC7A5, SOCS3, SOX12, SPNS2, SQSTM1, SRGAP1, SRSF3, ST6GALNAC4, ST6GALNAC6, STAT3, STEAP1, SURF4, SUSD6, SYDE1, SYT12, TAGLN2, TAS1R3, TBL1XR1, TEAD1, TESC, THRA, TIMP1, TIPARP, TMEM151B, TMEM79, TMEM94, TMX1, TNFRSF12A, TNPO1, TOP1, TPM4, TRIB1, TRIB3, TRIM41, TRIOBP, TRPT1, TSC22D2, TSPAN13, TTYH3, TUBB2A, TUBB6, TXNRD1, UBE2I, UBR5, UGCG, ULBP1, VEGFB, VGF, VGLL3, VGLL4, VIM, VPS37C, VWA5A, WSB1, XRN2, YPEL4, YWHAZ, ZBTB42, ZBTB46, ZFTRAF1, ZMYND8, ZSWIM4

Column: media-2.xlsx-Table_S3-Unnamed_4
Caption: gene sets at 1 dpi after PL relative to naive DRG (Fig. 4a, b, **Table S1**)
Genes (384): ABCA1, ABCE1, ABL2, ACSL4, ADAM9, ADAMTS1, ADGRB1, ADRA2C, AFF4, AGAP2, AGFG1, AHCY, AHR, AKAP12, ALKBH5, AMPD3, AMZ1, ANGPT1, ANGPTL6, ANO6, ARHGAP18, ARID2, ARID5B, ARL15, ASCC3, ATF3, ATF4, ATP13A3, ATP2B4, BACE2, BACH1, BAD, BANP, BASP1, BCAR3, BCL2, BCL3, BCL6, BCL7A, BCO1, BHLHE41, BLCAP, BMP1, BMPR1A, BRAT1, BTBD2, BTG1, BTG2, BZW2, CACNA1B, CACNB1, CCDC80, CCDC85B, CCDC85C, CD109, CD44, CD63, CDC42BPB, CDC42EP4, CDH11, CDH15, CDKN1A, CEBPB, CEBPD, CHKA, CHRM1, CHRNA4, CITED2, CKAP4, CLDN14, CLIC4, CLN5, COBL, COL16A1, COQ10B, CORO1C, CPD, CREB1, CSNK1D, CSRNP1, CTHRC1, CTNNA1, CTSL, CTTN, CXCL10, CXXC1, CXXC5, CYP1B1, CYP7B1, DAB2IP, DAPK2, DDX21, DDX3X, DENND1A, DLX3, DNAJB1, DNAJB6, DNPEP, DUSP1, DUSP5, DVL1, EFNA1, EFNA3, EIF1, EIF5, ELL2, EMP3, EPB41L4B, EPS8, ERI1, ESYT1, ETF1, ETS2, EXT2, EZR, FAM107B, FAM13A, FAM163B, FASN, FBRSL1, FBXO40, FBXO42, FEM1C, FGF5, FKBP5, FOSL1, FOSL2, FOXA1, FOXK1, FRMD8, FYN, GADD45A, GALNT5, GALNT9, GARS1, GLMP, GNPNAT1, GOLGA7B, GPR137, GPR176, GPR37L1, GRB10, GRK2, GTF2IRD1, HACL2, HAGHL, HDAC11, HERC4, HEXIM1, HEXIM2, HHIPL1, HOXB6, HOXB7, HOXB8, HOXC6, HOXC8, HR, HSPA5, HSPB1, IBA57, IER3, IFI35, IGF2BP2, IGFBP3, IGSF9B, IL13RA1, IL1R1, IL6, IL6ST, INHBA, INSYN2B, IPO7, ITGA3, ITGAV, ITGB1, ITM2C, JAK2, JPH3, JUN, JUNB, JUND, KAZALD1, KCNK2, KIFC2, KIN, KLF10, KLF6, KLHL24, KLHL5, KPNA2, KRT19, KTN1, LDLR, LGALS3, LIMD1, LITAF, LMNA, LMO7, LRCH3, LRRC15, MAFF, MAFK, MAPK12, MAPK6, MARCKS, MAT2A, MCL1, MDM2, METTL26, MEX3A, MGAT5, MIDEAS, MIDN, MMP25, MNT, MRGBP, MSN, MTFP1, MTHFD2, MVP, MYC, MYH9, MYO1A, NABP1, NAGS, NAV1, NCOA5, NDST1, NECTIN4, NFE2L2, NFIC, NFIL3, NFKBIZ, NHERF2, NIBAN2, NR1D1, NR3C1, NR6A1, NRIP1, NT5E, NUDT22, OSMR, OTUD7B, OXSR1, P4HA2, PABPC1, PALLD, PAPPA, PAQR4, PARD6B, PCDH18, PDE4A, PDGFC, PDIA6, PDXP, PFKFB3, PFKFB4, PGF, PHLDA1, PIM3, PIP5KL1, PLAUR, PLCB3, PLEKHF2, PMAIP1, POLR1G, POU2F1, PPP1R13L, PPP1R3C, PREX1, PROSER2, PSD, PTK2, PTP4A1, PTPRN, PVR, PWWP2B, PXDC1, RAB23, RAB31, RAC1, RAN, RAP1B, RAPGEF1, RARS1, RASEF, RASSF1, RASSF3, RBPJ, RDH11, RIN1, RIPOR3, RIT1, RNF208, RRP12, RTN4, RTN4RL1, RUVBL1, SCRT1, SEC24D, SERPINE1, SETD7, SFXN3, SH3BP4, SHANK2, SIAH2, SKIL, SLC16A12, SLC20A1, SLC25A24, SLC29A1, SLC29A2, SLC2A1, SLC2A3, SLC33A2, SLC38A1, SLC38A2, SLC39A1, SLC39A13, SLC43A3, SLC44A1, SLC6A19, SLC7A5, SOCS3, SOX12, SPNS2, SQSTM1, SRGAP1, SRSF3, ST6GALNAC4, ST6GALNAC6, STAT3, STEAP1, SURF4, SUSD6, SYDE1, SYT12, TAGLN2, TAS1R3, TBL1XR1, TEAD1, TESC, THRA, TIMP1, TIPARP, TMEM151B, TMEM79, TMEM94, TMX1, TNFRSF12A, TNPO1, TOP1, TPM4, TRIB1, TRIB3, TRIM41, TRIOBP, TRPT1, TSC22D2, TSPAN13, TTYH3, TUBB2A, TUBB6, TXNRD1, UBE2I, UBR5, UGCG, ULBP1, VEGFB, VGF, VGLL3, VGLL4, VIM, VPS37C, VWA5A, WSB1, XRN2, YPEL4, YWHAZ, ZBTB42, ZBTB46, ZFTRAF1, ZMYND8, ZSWIM4

Column: media-2.xlsx-Table_S4-Table_S4; media-2.xlsx-Table_S4-Unnamed_1
Caption: gene sets at 1 dpi after PL relative to naive DRG (Fig. 4a, b, **Table S1**)
Genes (142): ABCA1, ACSL4, ADAM9, ADAMTS1, AFF4, AGAP2, AGFG1, AKAP12, ANO6, ARID2, ARID5B, ATF3, ATP13A3, BACH1, BASP1, BCL2, BCL3, BCL6, BCL7A, BTG1, BTG2, BZW2, CCDC85C, CD109, CD44, CD63, CDKN1A, CEBPB, CEBPD, CHKA, CITED2, CLIC4, CPD, CSRNP1, CTHRC1, CTNNA1, CXCL10, CXXC1, CYP1B1, DDX3X, DNAJB1, DNAJB6, DNPEP, DUSP1, DUSP5, EFNA1, EIF5, ELL2, EPS8, ESYT1, ETS2, FASN, FOSL2, FOXA1, FRMD8, GPR37L1, HOXB6, HOXC6, HSPB1, IER3, IGFBP3, IL13RA1, IL1R1, IL6, IL6ST, INHBA, ITGA3, ITGAV, ITGB1, ITM2C, JUN, JUNB, KCNK2, KLF10, KLF6, KRT19, LGALS3, LMNA, LMO7, MAFF, MARCKS, MCL1, MSN, MYC, MYH9, NABP1, NFE2L2, NFIL3, NFKBIZ, NIBAN2, NR3C1, NRIP1, NT5E, OSMR, PALLD, PARD6B, PDGFC, PFKFB3, PHLDA1, PIP5KL1, PLAUR, PMAIP1, POLR1G, PREX1, PTK2, RAP1B, RAPGEF1, RASSF3, RBPJ, RIPOR3, SERPINE1, SETD7, SFXN3, SLC25A24, SLC2A1, SLC2A3, SLC38A1, SLC38A2, SLC39A1, SLC44A1, SLC7A5, SOCS3, SRGAP1, SRSF3, STAT3, SYT12, TEAD1, TIMP1, TIPARP, TNFRSF12A, TPM4, TRIB1, TRIM41, TSPAN13, TXNRD1, UGCG, VGLL3, VGLL4, VIM, YWHAZ, ZBTB46, ZMYND8

Column: media-2.xlsx-Table_S7-Unnamed_11; media-2.xlsx-Table_S7-Unnamed_12
Caption: gene sets at 1 dpi after PL relative to naive DRG (Fig. 4a, b, **Table S1**)
Genes (48): ABCA1, ACSL4, ADAMTS1, ATF3, BASP1, BTG1, BTG2, CD44, CD63, CDKN1A, CEBPB, CITED2, CTHRC1, CYP1B1, DUSP5, EFNA1, FASN, HOXC6, IER3, IGFBP3, IL13RA1, IL6, ITGB1, JUN, JUNB, KLF10, LGALS3, LMNA, LMO7, MARCKS, MCL1, MYC, NFE2L2, PDGFC, PLAUR, SERPINE1, SLC2A1, SLC2A3, SLC7A5, SOCS3, STAT3, SYT12, TIMP1, TNFRSF12A, TPM4, TRIB1, TXNRD1, VIM

Column: media-2.xlsx-Table_S8-Unnamed_2
Caption: gene sets at 1 dpi after PL relative to naive DRG (Fig. 4a, b, **Table S1**)
Genes (251): ACTN3, ACYP1, ADAMTS3, ADAMTSL4, AFF2, AIM2, AKR1B10, ALDH1A1, ALDH1A3, AMER2, ANK3, ANXA8, ARHGAP26, ASCC3, ASPG, ASXL3, ATP8A1, AXIN2, BACH2, BCL11A, BCL11B, BLOC1S1, BMP7, BPGM, C1QL4, CACNA1B, CACNA1C, CACNA1I, CADPS, CAPN11, CASQ2, CASZ1, CATSPER2, CCDC122, CCDC3, CCDC90B, CCL11, CCL4, CCL7, CCL8, CCN2, CCR6, CD302, CDH10, CDH6, CDKN2B, CETN3, CHRNA4, CHRNB4, CNTF, CNTN2, CNTNAP4, COL13A1, COX6C, CPNE3, CPXM1, CRIP1, CRISP1, CRYBA2, CSRNP3, CWC27, CYP26B1, CYP27A1, CYP27B1, DAPL1, DCTPP1, DGKI, DIP2B, DIRAS2, DISP2, DPM3, DSG2, EDNRB, EFEMP1, ETNK2, EVA1B, EXTL1, FAM167A, FFAR2, FKBP3, FKBP7, FOXS1, FZD2, G0S2, GABRB1, GABRG3, GABRR2, GBX1, GFPT2, GJB5, GNG11, GPRIN3, GPX4, GRAP2, GRHL3, GRIK2, GRIN3A, GRP, GSDMD, GSTA4, GTF2H4, GZMA, HAUS4, HES1, HOXA11, HOXC8, HOXD11, HPGDS, HSPA1B, HSPH1, HTR2A, HTR4, HUNK, ID1, IFITM2, IFT27, IGSF11, IKZF2, IL17RE, ILDR2, IRAG1, KCNC2, KCND3, KCNE4, KCNH6, KCNJ6, KIT, KLF8, KLHL30, KSR2, LAIR1, LCA5L, LCTL, LIFR, LMNTD1, LMO4, LNPEP, LRP8, LRRC3, LRRC32, LY9, MAPT, MDFI, MEGF10, MGAT4A, MICOS13, MMRN2, MRGPRE, MRTFB, MST1R, MUC2, NAB2, NASP, NAV2, NCAM1, NCAM2, NDUFA6, NECTIN1, NNMT, NPM2, NR6A1, NT5C1A, NUDT13, OPRM1, OSR1, P2RY14, PCDH1, PDE10A, PDLIM2, PGAP1, PHLDA3, PHLDB3, PIGBOS1, PLA2G4B, PLA2G5, PLCXD3, PLEKHA4, PLXNA3, PMF1, PMP2, POU4F2, PRKCA, PSME1, PSMG4, PTER, RAPH1, RASGRP1, RFX3, RGS8, RNASE6, RP1, RPS14, RPS27A, RUNX1, RUNX1T1, SAMD4A, SCARF2, SCN11A, SDHAF1, SEMA3E, SEMA4D, SGSM1, SHANK2, SHISA6, SHLD1, SIAH3, SKA2, SLAMF9, SLC16A7, SLC35D3, SLC35G1, SLC5A3, SLC8A2, SLITRK2, SOX9, SPATA45, ST6GALNAC3, SUSD3, SYT7, SZT2, TAGLN, THSD7A, THY1, TIAM2, TIMP4, TMEM260, TMEM40, TMEM44, TMEM82, TMPRSS2, TNFSF13, TNNI2, TOX2, TPSAB1, TRIP6, TYRP1, UBA6, UCP1, VAMP8, VPS13A, WDCP, WDFY4, WDR72, WDR86, WFDC1, WT1, ZFHX2, ZFHX4, ZFP91, ZIC2, ZIC5

Column: media-2.xlsx-Table_S8-Unnamed_4
Caption: gene sets at 1 dpi after PL relative to naive DRG (Fig. 4a, b, **Table S1**)
Genes (246): ACTN3, ACYP1, ADAMTS3, ADAMTSL4, AFF2, AIM2, AKR1B10, ALDH1A1, ALDH1A3, AMER2, ANK3, ARHGAP26, ASCC3, ASPG, ASXL3, ATP8A1, AXIN2, BACH2, BCL11A, BCL11B, BLOC1S1, BMP7, BPGM, C1QL4, CACNA1B, CACNA1C, CACNA1I, CADPS, CAPN11, CASQ2, CASZ1, CATSPER2, CCDC122, CCDC3, CCDC90B, CCL11, CCL4, CCL7, CCL8, CCN2, CCR6, CD302, CDH10, CDH6, CDKN2B, CETN3, CHRNA4, CHRNB4, CNTF, CNTN2, CNTNAP4, COL13A1, COX6C, CPNE3, CPXM1, CRIP1, CRISP1, CRYBA2, CSRNP3, CWC27, CYP26B1, CYP27A1, CYP27B1, DAPL1, DCTPP1, DGKI, DIP2B, DIRAS2, DISP2, DPM3, DSG2, EDNRB, EFEMP1, ETNK2, EVA1B, EXTL1, FAM167A, FFAR2, FKBP3, FKBP7, FOXS1, FZD2, G0S2, GABRB1, GABRG3, GABRR2, GBX1, GFPT2, GJB5, GNG11, GPRIN3, GPX4, GRAP2, GRHL3, GRIK2, GRIN3A, GRP, GSDMD, GSTA4, GTF2H4, GZMA, HAUS4, HES1, HOXA11, HOXC8, HOXD11, HPGDS, HSPH1, HTR2A, HTR4, HUNK, IFITM2, IFT27, IGSF11, IKZF2, IL17RE, ILDR2, IRAG1, KCNC2, KCND3, KCNE4, KCNH6, KCNJ6, KIT, KLF8, KLHL30, KSR2, LAIR1, LCA5L, LCTL, LIFR, LMNTD1, LMO4, LNPEP, LRP8, LRRC3, LRRC32, LY9, MAPT, MDFI, MEGF10, MGAT4A, MICOS13, MMRN2, MRGPRE, MRTFB, MST1R, MUC2, NAB2, NASP, NAV2, NCAM1, NCAM2, NDUFA6, NECTIN1, NNMT, NPM2, NR6A1, NT5C1A, NUDT13, OPRM1, OSR1, P2RY14, PCDH1, PDE10A, PDLIM2, PGAP1, PHLDA3, PHLDB3, PIGBOS1, PLA2G4B, PLA2G5, PLCXD3, PLEKHA4, PLXNA3, PMP2, POU4F2, PRKCA, PSME1, PSMG4, PTER, RAPH1, RASGRP1, RFX3, RGS8, RNASE6, RP1, RPS14, RPS27A, RUNX1, RUNX1T1, SAMD4A, SCARF2, SCN11A, SDHAF1, SEMA3E, SEMA4D, SGSM1, SHANK2, SHISA6, SHLD1, SIAH3, SKA2, SLAMF9, SLC16A7, SLC35D3, SLC35G1, SLC5A3, SLC8A2, SLITRK2, SOX9, SPATA45, ST6GALNAC3, SUSD3, SYT7, SZT2, TAGLN, THSD7A, THY1, TIAM2, TIMP4, TMEM260, TMEM40, TMEM44, TMEM82, TMPRSS2, TNFSF13, TNNI2, TOX2, TRIP6, TYRP1, UBA6, UCP1, VAMP8, VPS13A, WDCP, WDFY4, WDR72, WDR86, WFDC1, WT1, ZFHX2, ZFHX4, ZFP91, ZIC2, ZIC5

Column: media-2.xlsx-Table_S9-Unnamed_2
Caption: gene sets at 1 dpi after PL relative to naive DRG (Fig. 4a, b, **Table S1**)
Genes (183): ABCA13, ABCD1, ACKR2, ACOD1, ADAMTS8, ADGRB3, ALAS2, ALMS1, ALOX15, ANKRD34C, APCDD1, ARSI, ASPA, ASPN, ASPRV1, B3GALT2, B3GALT5, BCHE, BGLAP, BPGM, C1QTNF6, C5AR1, C5AR2, CADPS, CALN1, CARTPT, CCN1, CCN5, CCNB2, CD177, CD274, CD300LB, CD33, CD84, CEBPD, CEBPE, CHAD, CHRM2, CIMAP1B, CLEC4E, CLRN1, COCH, COMP, CXCL10, CXCR2, DBP, DDX3Y, DHRS9, DOK3, DPEP1, DPT, E2F2, EFCAB12, ELF4, EMILIN2, ENPP6, EOGT, EPB42, ERCC8, ESRRG, ETV1, F10, FABP7, FAM222A, FGF9, FKBP5, FMO2, FOSL2, FPR1, FPR2, FRMPD4, FSTL3, GALM, GALNS, GAPT, GDF15, GFPT2, GPR39, GRM5, GRM8, HCST, HDC, HHEX, HK3, ID1, IFIT3, IGDCC4, IGSF1, IL18R1, IL18RAP, IL36G, KCND2, KCNG4, KCNMB2, KDM5D, KDM6A, KLF2, KLHL1, KLHL33, KLRG2, L3MBTL4, LCN2, LIPG, LRRC18, LTF, LYPD1, MAP3K6, MEGF11, MELK, MFAP2, MMP13, MMP8, MMP9, MMRN2, MOBP, MROH5, MTFR2, MXD1, MYADML2, MYMK, NCF2, NDN, NDST4, NGEF, NHLH2, NTS, OLFM4, PCDH11X, PCDH7, PCLAF, PDGFRA, PGLYRP1, PHF7, PI16, PLAAT1, PLBD1, PLEKHG1, PPP1R35, PTPRZ1, PYCARD, RAG1, RASL10A, RASL12, RBP3, RGS18, RPL13, RYR2, S100A8, S100A9, SCARA5, SCLT1, SELL, SELP, SHOX2, SHROOM1, SLC6A12, SMIM17, SRD5A2, SSBP4, STRADB, SYCE1, SYNE2, TAGAP, TDRD6, TENT5C, THADA, THAP8, THY1, TMEM139, TMEM158, TMEM196, TNFAIP2, TNFRSF4, TNN, TREML2, TYROBP, UCP2, UNC80, UTY, VWC2L, WDR72, WNK3, ZMYM6

Column: media-2.xlsx-Table_S9-Unnamed_4
Caption: gene sets at 1 dpi after PL relative to naive DRG (Fig. 4a, b, **Table S1**)
Genes (183): ABCA13, ABCD1, ACKR2, ACOD1, ADAMTS8, ADGRB3, ALAS2, ALMS1, ALOX15, ANKRD34C, APCDD1, ARSI, ASPA, ASPN, ASPRV1, B3GALT2, B3GALT5, BCHE, BGLAP, BPGM, C1QTNF6, C5AR1, C5AR2, CADPS, CALN1, CARTPT, CCN1, CCN5, CCNB2, CD177, CD274, CD300LB, CD33, CD84, CEBPD, CEBPE, CHAD, CHRM2, CIMAP1B, CLEC4E, CLRN1, COCH, COMP, CXCL10, CXCR2, DBP, DDX3Y, DHRS9, DOK3, DPEP1, DPT, E2F2, EFCAB12, ELF4, EMILIN2, ENPP6, EOGT, EPB42, ERCC8, ESRRG, ETV1, F10, FABP7, FAM222A, FGF9, FKBP5, FMO2, FOSL2, FPR1, FPR2, FRMPD4, FSTL3, GALM, GALNS, GAPT, GDF15, GFPT2, GPR39, GRM5, GRM8, HCST, HDC, HHEX, HK3, IFIT3, IGDCC4, IGSF1, IL18R1, IL18RAP, IL36G, KCND2, KCNG4, KCNMB2, KDM5D, KDM6A, KLF2, KLHL1, KLHL33, KLRG2, L3MBTL4, LCN2, LIPG, LRRC18, LTF, LYPD1, MAP3K6, MEGF11, MELK, MFAP2, MMP13, MMP8, MMP9, MMRN2, MOBP, MROH5, MT2A, MTFR2, MXD1, MYADML2, MYMK, NCF2, NDN, NDST4, NGEF, NHLH2, NTS, OLFM4, PCDH11X, PCDH7, PCLAF, PDGFRA, PGLYRP1, PHF7, PI16, PLAAT1, PLBD1, PLEKHG1, PPP1R35, PTPRZ1, PYCARD, RAG1, RASL10A, RASL12, RBP3, RGS18, RPL13, RYR2, S100A8, S100A9, SCARA5, SCLT1, SELL, SELP, SHOX2, SHROOM1, SLC6A12, SMIM17, SRD5A2, SSBP4, STRADB, SYCE1, SYNE2, TAGAP, TDRD6, TENT5C, THADA, THAP8, THY1, TMEM139, TMEM158, TMEM196, TNFAIP2, TNFRSF4, TNN, TREML2, TYROBP, UCP2, UNC80, UTY, VWC2L, WDR72, WNK3, ZMYM6

Column: media-2.xlsx-Table_S11-Table_S11
Caption: gene sets at 1 dpi after PL relative to naive DRG (Fig. 4a, b, **Table S1**)
Genes (61): ACYP1, AIM2, ALDH1A3, AMER2, ASCC3, BCL11B, BPGM, C1QL4, CACNA1B, CASQ2, CCDC122, CCL7, CDH10, CHRNA4, CNTN2, CSRNP3, CYP26B1, DCTPP1, DGKI, DIP2B, EXTL1, FAM167A, FOXS1, G0S2, GPRIN3, GRHL3, GRP, GTF2H4, HAUS4, HOXC8, HOXD11, HTR4, HUNK, IGSF11, IKZF2, IL17RE, KCNE4, KLF8, KSR2, LCTL, LRP8, NAV2, NCAM1, NECTIN1, NR6A1, PLA2G5, PMP2, POU4F2, RAPH1, RASGRP1, RFX3, SHANK2, SHISA6, SIAH3, SLITRK2, SOX9, THSD7A, TMEM40, TMEM44, TYRP1, WDR72

Column: media-2.xlsx-Table_S12-Table_S12
Caption: gene sets at 1 dpi after PL relative to naive DRG (Fig. 4a, b, **Table S1**)
Genes (50): ADAMTS8, ADGRB3, ANKRD34C, B3GALT2, B3GALT5, BPGM, CALN1, CEBPD, CHRM2, CLRN1, CXCL10, DBP, EOGT, ESRRG, ETV1, FABP7, FAM222A, FGF9, FKBP5, FOSL2, FRMPD4, GALM, GPR39, GRM5, GRM8, ID1, IGDCC4, IL18R1, KCND2, KCNG4, KLHL33, KLRG2, LYPD1, MAP3K6, MYADML2, NDST4, NGEF, NTS, PCDH11X, PCDH7, PHF7, PLAAT1, PLEKHG1, SHOX2, SHROOM1, SLC6A12, SMIM17, TMEM196, VWC2L, WDR72

Column: media-2.xlsx-Table_S12-Unnamed_4
Caption: gene sets at 1 dpi after PL relative to naive DRG (Fig. 4a, b, **Table S1**)
Genes (134): ABCA13, ABCD1, ACKR2, ACOD1, ALAS2, ALMS1, ALOX15, APCDD1, ARSI, ASPA, ASPN, ASPRV1, BCHE, BGLAP, C1QTNF6, C5AR1, C5AR2, CADPS, CARTPT, CCN1, CCN5, CCNB2, CD177, CD274, CD300LB, CD33, CD84, CEBPE, CHAD, CIMAP1B, CLEC4E, COCH, COMP, CXCR2, DDX3Y, DHRS9, DOK3, DPEP1, DPT, E2F2, EFCAB12, ELF4, EMILIN2, ENPP6, EPB42, ERCC8, F10, FMO2, FPR1, FPR2, FSTL3, GALNS, GAPT, GDF15, GFPT2, HCST, HDC, HHEX, HK3, ID1, IFIT3, IGSF1, IL18RAP, IL36G, KCNMB2, KDM5D, KDM6A, KLF2, KLHL1, L3MBTL4, LCN2, LIPG, LRRC18, LTF, MEGF11, MELK, MFAP2, MMP13, MMP8, MMP9, MMRN2, MOBP, MROH5, MTFR2, MXD1, MYMK, NCF2, NDN, NHLH2, OLFM4, PCLAF, PDGFRA, PGLYRP1, PI16, PLBD1, PPP1R35, PTPRZ1, PYCARD, RAG1, RASL10A, RASL12, RBP3, RGS18, RPL13, RYR2, S100A8, S100A9, SCARA5, SCLT1, SELL, SELP, SRD5A2, SSBP4, STRADB, SYCE1, SYNE2, TAGAP, TDRD6, TENT5C, THADA, THAP8, THY1, TMEM139, TMEM158, TNFAIP2, TNFRSF4, TNN, TREML2, TYROBP, UCP2, UNC80, UTY, WNK3, ZMYM6

Column: media-2.xlsx-Table_S15-Table_S15
Caption: gene sets at 1 dpi after PL relative to naive DRG (Fig. 4a, b, **Table S1**)
Genes (419): AATF, ABHD12, ABHD3, ACP6, ACSL5, ACSL6, ADAM9, ADAR, ADM, ADORA1, ADPGK, ADRA2A, AEN, AFF1, AGO2, AK1, ALG11, ALG12, ANGPTL4, ANXA11, AP2B1, APBA3, ARAF, ARAP3, ARC, AREG, ARHGAP29, ARHGEF15, ARHGEF3, ARID2, ARIH1, ARRB1, ARRDC3, ARRDC4, ASAH1, ASB2, ASS1, ATF4, ATF7IP, ATG3, ATL3, ATP10D, ATP2C1, AUP1, B2M, BAZ2A, BCAM, BCL11B, BHLHE40, BIN1, BLM, BLTP3A, BMPR1A, BRCC3, BRDT, BTBD10, CACNA1B, CAMK2D, CASP2, CAV1, CBX2, CCDC116, CCDC137, CCDC59, CCL25, CCN4, CCND2, CCND3, CD55, CD82, CDC14B, CDC34, CDC42SE1, CDKAL1, CDT1, CEBPB, CELF2, CEP89, CEP97, CERCAM, CHAC1, CHD4, CHL1, CHMP2A, CIART, CLIP1, CLN6, CLPX, CNNM1, CNOT10, CNOT6L, CNPY3, COMMD3, COPZ2, COX11, CPB1, CPNE6, CRTAP, CTDSPL, CTTNBP2NL, CUTC, CXXC4, CYP2S1, DAZAP1, DCXR, DDIT4, DDX6, DEDD2, DEF6, DGAT2, DHRS7, DHX8, DIDO1, DIS3L2, DLG4, DLGAP3, DLK1, DNAJB9, DRC3, DRP2, E2F1, E2F3, EED, EGLN3, EGR1, EIF4EBP1, ELOVL1, ENTR1, EPHX1, ESD, EXOC7, EXOSC5, F2R, F2RL2, FABP3, FADD, FBXL18, FBXL5, FBXO36, FBXW4, FEM1C, FIBCD1, FKBP11, FKBPL, FOXK1, FURIN, GABBR1, GADD45A, GADD45G, GALK1, GAS2L1, GCK, GDPD2, GGTA1, GLRX3, GLS2, GNG13, GNG4, GNL2, GPCPD1, GREM2, GRPEL2, GSE1, GSS, GSTM2, H1-0, H2AC15, H2AC7, H6PD, HCFC2, HCN2, HDAC5, HDDC2, HELB, HERPUD1, HERPUD2, HEY1, HIGD1A, HK1, HMGB2, HMGN2, HMOX1, HPRT1, HSPA4, ICAM1, IER3, IFI30, IFNGR1, IGFBP2, IMPA2, INHA, INSIG1, IRAK2, KBTBD4, KCNK1, KCNK10, KCNK4, KDM4B, KDM5B, KLF9, KLHDC1, KLHL26, KMT5B, KYAT1, LARP6, LENG9, LIAS, LONRF1, LRRC1, LSS, LY6E, LZTS2, MADD, MAP2K7, MAP3K1, MAP6, MAPK14, MARK4, MATK, MBD4, MBNL2, MBOAT2, MBP, MCM2, MEF2B, MEIS3, MEPCE, METTL1, MFAP3L, MFGE8, MLF1, MLLT1, MNS1, MPG, MPPED1, MRAS, MRPL49, MRPS25, MSC, MTMR2, MTUS1, MYO9A, NAT14, NCALD, NCAM1, NCKIPSD, NCS1, NDRG1, NECAB2, NEDD9, NFKBID, NGFR, NHLRC1, NIPAL2, NIPBL, NMD3, NME5, NOS1AP, NPM3, NRIP3, NUP133, ODF2, OSBPL2, P3H3, PA2G4, PAIP1, PAQR9, PCSK4, PDCD5, PDCD6IP, PDE1B, PFKL, PHAX, PHLDA3, PIAS2, PIBF1, PITPNC1, PKN1, PLAU, PLCL2, PLEC, PLIN2, PLVAP, PMP22, PNKP, PNPO, POFUT2, POLD3, PPP1CB, PPT2, PRC1, PRKAB2, PTBP1, PTGR2, PURB, PVR, PXYLP1, QRICH1, RAB27A, RAB34, RAB43, RAD23A, RALGPS2, RASL11B, RASSF7, RBM15, RBM43, RCC1, REEP6, RER1, RFC5, RFT1, RHOG, RNF135, RNF26, ROCK1, RPF1, RPRD1B, RPS4Y2, RPS6KA4, RRM1, RRP1, RRP1B, SAMD8, SAMHD1, SARAF, SBNO1, SCMH1, SCT, SDCBP2, SEC22C, SEMA4G, SEMA7A, SEPHS2, SEPTIN3, SERTAD1, SESN2, SF1, SFXN3, SH3RF3, SHMT2, SIAH2, SIRT6, SKIL, SKP2, SLC10A3, SLC16A6, SLC17A7, SLC24A3, SLC25A24, SLC25A42, SLC2A8, SLC30A7, SLC35A1, SLC44A1, SLC45A1, SLC67A1, SLC6A17, SLC7A14, SLIT2, SNF8, SPATA6, SPATS1, SPEN, SPMAP2, SPSB2, SQSTM1, SRD5A1, SRP72, SRRD, SRXN1, ST6GALNAC4, ST8SIA3, STAG3, STARD5, STC2, STIM1, STN1, STX6, SUN2, TARS1, TCEAL3, THSD1, TIRAP, TMEM141, TMEM150A, TNFRSF12A, TOMM22, TREX1, TRIM3, TRIM62, TRIM9, TRMT6, TSC22D4, TSN, TSPAN6, TWIST2, UAP1L1, UBE2E3, UBE2Q2, UBE2S, UNC5B, UNG, VEGFA, VKORC1, VPS26B, WBP4, WDFY3, WFS1, WNK1, XBP1, YBX3, ZC3H3, ZCCHC3, ZCCHC9, ZFP64, ZFYVE19, ZGPAT, ZXDC

Column: media-2.xlsx-Table_S18-Unnamed_2; media-2.xlsx-Table_S18-Unnamed_12
Caption: gene sets at 1 dpi after PL relative to naive DRG (Fig. 4a, b, **Table S1**)
Genes (22): ACOD1, ASPN, C1QTNF6, CADPS, CCN1, CLEC4E, DBP, DPT, EMILIN2, FABP7, FMO2, FSTL3, ID1, KLF2, NDN, NGEF, NTS, SCARA5, SRD5A2, THY1, UCP2, WNK3

Column: media-2.xlsx-Table_S18-Unnamed_4; media-2.xlsx-Table_S18-Unnamed_14
Caption: gene sets at 1 dpi after PL relative to naive DRG (Fig. 4a, b, **Table S1**)
Genes (21): ACOD1, ASPN, C1QTNF6, CADPS, CCN1, CLEC4E, DBP, DPT, EMILIN2, FABP7, FMO2, FSTL3, KLF2, NDN, NGEF, NTS, SCARA5, SRD5A2, THY1, UCP2, WNK3
